Paper: PMC13411074
Gene lists read by software from the paper's tables and supplementary files (Rummagene). Names were converted to human gene symbols, whatever the organism studied; row order is not kept.

Column: v1.xml-Table_2-Gene_Name
Genes (20): ARHGEF4 ACMSD POTEI CIB4 DRC11 ANKRD36B MAP3K19 MLPH R3HDM1 ZRANB3 GALNT5 RAB6D DARS1 LRRTM4 MCM6 RAB3GAP1 LCT DOK1 UBXN4 MYO3B
